Paper: PMC12131351
Source: Rummagene, which extracts columns of genes from supplementary tables. Genes are given as human symbols even where the study used another organism, and not in the table's order.

Column: 13073_2025_1485_MOESM7_ESM.xlsx-Sheet1-gene_name
Genes (280): MPRIP, PICALM, STX4, NSMCE2, ATXN2L, IPO9, MAP3K3, P3H1, PCBP2, ITGAE, YIPF1, RBFOX2, CD55, BANP, UBE2E1, ADGRL3, PICK1, GOLGA2, ZNF343, ZFYVE21, RSRC2, SET, VAPA, TESK2, SZRD1, LIMCH1, VRK3, LEMD2, NDUFAF5, NPIPA1, GLYR1, PTRH1, ADIRF, RPL3, ACADVL, PRPF3, SYVN1, SMCO4, LAMP2, TMEM91, FAAP20, HNRNPA2B1, SPRY2, KLHL7, CALD1, MTRFR, COL8A1, SZT2, CCDC90B, RASA4, DIABLO, GMNN, DEDD2, CARD9, ZNF677, USP4, NADK, HSF4, MEIS3, RASGRP2, SDF2, CLSTN1, TOX4, STAT6, SIRPA, SIRT7, ARHGEF10L, MRTFA, LCNL1, CD200, SRSF11, CFLAR, MACROH2A1, CES2, RPL31, KRTCAP2, GRB2, POLR2E, RABGGTB, CLDN7, WNK2, MTRR, GGT5, FN1, ALG9, METTL23, EME2, AGBL5, MAT2A, DTNA, STAP2, SPINT2, NCOR2, TRIM16, AP5S1, GSE1, OSBPL2, NTRK2, KAT5, SARAF, CCDC117, CLK4, COP1, FBXW2, RPS6KB2, CSGALNACT1, PLA2G12A, COPS7A, TRAPPC2L, PPM1A, PTDSS2, CCNL1, PHC1, KCNAB2, PLAT, DRG2, AMZ2, WDR73, EIF3B, MRPL10, CCNH, AMDHD2, CHTOP, PHF19, SNRPA1, ERMARD, NPC1, PCK2, MRPL28, ZFAND1, RFNG, PRPF8, ERCC2, SRRM1, MORF4L2, ASAP3, NT5DC2, PPFIA2, TM7SF2, CHPF, MUTYH, NSL1, SLC25A40, NCDN, WDR45, EIF2D, ADSS1, MFGE8, HYAL2, FOXN3, LSS, DOCK9, BCAS2, PRXL2A, NDUFV1, AKR1C2, ANKDD1A, OFD1, PRDM2, GATAD2A, PER3, FKBP4, ARHGEF1, TMEM37, NAA10, SIRT2, STIM2, TAGLN, ALDH16A1, CLPTM1, ALG3, HNRNPH1, CMAS, RABGGTA, GRN, PFN2, CARD8, ITPK1, MTARC1, HGS, IRF5, PPARG, TYW3, CXCL16, TFPT, ACSF2, OTUD5, B4GALT4, RPL4, RPS6KA1, GEMIN7, RNF146, SYNE1, GALT, ACOT7, DHX8, FBXO3, PCBP4, POLR2J3, UBE2E3, SMTN, PRKG1, MTDH, GBE1, EXD2, CNNM2, CCDC9B, STAT2, DDX39A, PLEKHJ1, CCDC88A, ATG4D, CENPV, CTSB, MYL6B, RGS12, RGS1, MVD, EVL, LSM14A, PPP1CA, POFUT4, CABIN1, TNIP2, TRAF3IP2, GAR1, WDR59, PGS1, PQBP1, VSIG4, TUBB6, CYREN, OPTN, SF1, MAPKAPK2, CD36, BZW2, ADGRG5, ACTR6, CLTA, EFTUD2, PKIA, ZDHHC3, PLCD1, OXSM, LMO7, GSTM4, NDRG2, PSMC3IP, AACS, RBPMS, ATXN2, FLNA, ZMYND8, C1QC, DENND6B, LRR1, MCF2L, MAGED1, BCL7B, CLSTN3, PML, COX11, SLC25A3, CBX3, LHPP, PSMG2, CCDC78, OAF, MCM7, TUBGCP4, CPLANE1, TPM1, MTURN, ATN1, ARL6IP4, STON2, HECTD1, FBXL4, LYL1

Column: 13073_2025_1485_MOESM15_ESM.xlsx-Smoking_DEGs-gene_name
Genes (1007): PITPNB, WAC, COMMD8, CD300A, SCEL, CRAMP1, ALDH3A1, MACC1, ABCB4, MOCS2, TMEM147, JARID2, ZNF536, SYCP2, BCL2A1, MSR1, SRC, CXCL1, ZNF853, BABAM1, ICAM5, TMEM130, ENTPD7, MKLN1, CLIC5, HRAS, TMCO1, CRLF1, YIF1A, RNASEK, PTPRO, RHBG, ERG, EMC7, ELOVL2, DPP3, SMARCA1, CD101, ANKRD17, CD8A, CBX8, PLPPR4, FAT4, PUM2, RNF181, SLC26A11, ZNF544, ARAP2, TRAPPC14, LTA4H, C19orf53, COX7B, SDE2, CD46, ZNF559, RYBP, PLVAP, ABCB1, AOC1, MAN1B1, UBXN7, RAB9A, C1QL2, DLX4, ARIH1, RNF19A, GPAT3, CNPY2, KRT79, IL1A, C19orf73, PFN1, GPSM3, RELT, ARTN, COX6B1, SPNS1, WARS2, ZNF777, EIF5A, ETF1, DPH1, MMP1, CADPS2, IL10RA, RAPGEF4, ZCCHC12, BTBD3, IPO13, CLEC4F, CAPNS1, STK24, PIAS3, LZTFL1, SOAT1, TNFAIP2, PSMA3, TAF1, ZNF451, CD151, DCTN1, CLEC10A, PRRT3, CCDC92, TET2, BACH1, BTK, MAP7D1, UPP1, NOXA1, NETO2, SEC14L6, SFMBT2, CRHR2, PPP6R3, NHLRC1, CADM4, EYA3, DDX3X, CORO2A, USP15, LRRC37A3, ABI3, TUBG1, CYTL1, TECPR1, HSD17B10, BMP6, TMEM52B, MYG1, CCNT1, RPN2, PLAG1, MTIF3, JMY, SLC45A1, RWDD2B, KALRN, LRRC38, HINT1, PHF13, G6PC3, KIF5A, ATP6V0C, GPR160, FARSB, OSBPL10, NR1H4, LGR5, FNDC4, B4GALNT3, LRRN3, DCSTAMP, NDUFS6, SMIM29, C7, SNTB1, SF3B1, GAPDH, SPN, FRMD4B, COX6A1, RBM15, FBP1, POLR3K, MORN4, MBNL3, COX7A2, TREM2, CD163L1, GMEB2, LMBR1L, RMND5B, NCOA1, FKBP2, ARID5A, RER1, GIPC1, ARPC1A, CD52, BCS1L, DIP2C, KLLN, WDR48, TP53BP2, CRTAM, RCC2, FBXO25, ZNF654, RNF138, MTCH2, SPTAN1, MYOZ1, RALGAPA1, LYN, TASL, SELPLG, INF2, USP5, ABCB8, TXLNG, SFMBT1, ATOSB, RAB21, FRMD4A, SMPD1, SLC60A1, ZNF154, RNFT2, ERICH2, MALT1, EMID1, WDFY2, ESYT2, EPHX2, FAM107B, NFKB1, CFL1, ATP11B, PSMC5, HOXC4, FKBP15, GRAMD2A, XRN1, SCAMP3, MSI1, VDAC1, PLEKHH2, DUSP8, PCDH17, SLC10A6, NDRG4, CCNL1, PDE3B, LGALS9, POLR2L, RLF, IFFO1, TOR1AIP2, PRPS1, NME1, SCFD2, COPS8, COL13A1, FUCA2, GPR55, QRICH1, POLR2G, ITGB2, PEX14, EIF3K, SCIMP, ZNF592, ATP5MJ, ENPP2, KDM2A, SAMSN1, PRKAG1, OSM, TUSC3, ADTRP, TMEM191C, AHRR, ATP6V1E1, NAA20, SLA2, MYEOV, DAGLA, PKD1L1, COL11A1, RAB11FIP1, SASH1, TMC8, LRRC66, ATG2B, OLR1, POP4, FCN2, TRPM4, CEP41, CHD2, DOK2, CSF1R, LRRN2, INPP5F, SH3BGRL3, NFKBID, GRIA1, FCN3, KLHL35, STC1, NDUFA12, ATP5MK, FAM133B, TCN1, FBXO34, CCR2, MYO5B, CLEC5A, FCER1A, LPCAT2, MRPL57, UPB1, JAML, PEX11B, EBNA1BP2, SRD5A1, SLITRK4, PNPLA6, CAD, FNDC3B, KATNB1, EIF2AK3, AP4B1, ICMT, TBC1D15, CYP1A1, YIF1B, SLC14A1, NUDT18, STAP1, COL27A1, MSMB, FAAP24, GALNT6, MTSS1, N4BP1, VEZF1, CEP350, TXNL4A, RGS12, DMWD, SLC5A7, TRAM1L1, CXCL9, MS4A7, TCEAL2, ATP10D, PTPN1, CD300LB, OSCAR, C1orf162, ZDHHC24, HASPIN, COPS7A, JAKMIP2, ACTR1A, LRRC2, CD63, EIF4EBP2, CDH15, PSEN1, CCL22, CSTF2, PDZD11, ELF1, NKX2-3, ATP5MC1, COL23A1, MARCHF8, BHLHE41, ELOB, CEACAM1, ZNF394, MAPKAPK2, SPCS1, GDF10, CD300LF, EPDR1, TNFRSF1B, HES2, ALKAL2, PPP1R9A, LARP4B, TNXB, TIMM13, ZDBF2, IGF1R, DNASE2B, MICOS10, OLFM2, RTF1, PHLPP1, KLF8, RGS18, RBM45, ANO4, SLC27A6, FABP3, SETD5, TBC1D12, DLG2, PNPLA8, CD247, RPA4, NIF3L1, ITK, EDC3, LIN7B, SNRPD3, MRPL51, SLC25A11, YBX1, MGAT3, GPD1, CEACAM5, OPN4, MYO1G, SEMA6B, CDK2AP2, PSMC2, DAD1, GPR15, HTR7, NRG3, TUBB1, TTC39B, GPRIN3, CD1C, TMPRSS9, RPS6KB1, PPFIA3, RBM47, PNPLA3, CYP1B1, NCKAP1L, EML4, SERPINB9, ALG3, ZNF106, KCND2, SOCS2, CCL24, MYO1A, PCARE, FAM177A1, PLA2G15, CACNA1E, DROSHA, PPP1R7, UVRAG, PPM1D, CHMP2A, ZRANB1, MPZL3, HUWE1, ATG4A, RAN, SPOCD1, TMEM38A, USP25, FRMPD4, RC3H1, ASL, TRPV2, DISP1, RHBDF2, IFT70A, SEC61B, HTRA4, SPATA33, ILDR2, SKP1, SSX2IP, NPTX2, GFRA1, PSMA7, TMEM132C, PPARG, ATP5MC3, PAPOLA, MRPL20, KLHL6, VWC2, MCEMP1, HBP1, IFT46, XPO4, ITPRIP, TMEM45B, GRIA3, MYOZ3, SEC61G, COMMD3, FIG4, APPL2, SCRN3, GPRC5B, CENPN, PCYOX1L, SPPL2B, LY6H, OVOL1, POP7, LARP4, FOXK2, ZNF417, PSMA2, GABRB2, RTEL1, ZNF410, ARHGEF28, DOCK3, RSU1, SEMA5B, MZT2B, ZC3H12D, LPXN, LZTR1, IST1, ITGA1, P2RY10, HM13, DDO, MRTFA, NDUFB9, CYP27A1, SLC35F3, PIANP, TM6SF1, TBC1D16, POLR2K, SINHCAF, ZNF780A, TCHP, EVL, GBA1, BIRC7, COPE, MRPL17, POLD4, MVK, BAZ2B, CETP, PPP5C, HPGDS, CSTB, C2orf81, MBTD1, NLGN4X, MESP2, PHYHIPL, RASA2, KDM5B, COPS6, ABHD18, QPCT, TCTA, MEA1, DOCK2, AIFM2, PGM3, MRPS23, GXYLT1, RCOR1, MAST4, PKHD1L1, NDUFA6, RAP1GDS1, MINK1, ZNF486, FFAR4, ITGB5, GINS3, C18orf32, PLAGL1, MED15, MRPS25, RBM7, YY1, ACP5, ITCH, PRAF2, ORMDL2, PSMD4, REL, PGAP1, ITGAX, KMO, ARHGEF10L, CDC37, TNFSF9, TMED9, SUN1, HSD17B2, CHD6, GNGT2, C6orf163, CALCB, SLC16A10, DGKA, CLEC4E, STOML1, FSD1, SIK2, RASAL1, UNC13A, CYGB, IL18, AOAH, CAPN5, MS4A4E, JPT1, RPUSD3, CA3, TCP11L2, ADCYAP1R1, TRPM3, ATP5PD, RSBN1, IGSF21, H2BC9, SEC11C, COCH, SLC25A5, LRP5, BRAF, SIGMAR1, RGS7, BCL2L14, KCNH3, FGFR2, MKKS, DPP6, SLC49A3, PRKAR1B, LCP2, PIP4K2C, CD1B, GCNT1, SUSD6, PLCB2, TTC1, ADCY2, MATCAP2, PPIB, SNAP47, PTPRG, AP1G1, CDKN1C, NUP98, HPSE, ITGAE, PCID2, SMARCC1, NDUFAF3, DRAP1, SUPV3L1, CD37, RNF122, TMEM63A, DNASE1L3, C5AR1, KCNMB4, CHLSN, PARVG, PP2D1, TLK2, ZNF793, F2RL2, GLOD4, BCR, COL1A1, DENND11, TMSB15A, CUL4A, RPS19BP1, RHOH, GON7, ITGAL, TFF2, KLRC1, ADCY8, CHST2, SH3BP4, PCDH9, CHPF, IRF5, ZNF529, KDM2B, NEMP2, KCNN4, SLITRK2, PPP4R2, ARHGAP30, DPM2, DCP2, SPTLC2, CARD9, RNF144A, MCTP1, OST4, M1AP, RABEPK, SASH3, SLC25A19, FNBP1, PYCR2, KDM5A, PTK6, SLC12A4, LRP2BP, POLN, HCLS1, ATP5F1E, HCST, SLC3A2, P3H4, PFKFB3, BEX5, AQP5, ABCA8, SRM, NLRP3, PLCD4, C10orf90, TEC, PSMC4, PTPN6, SMIM7, INTS5, AEBP2, HTR2B, TMEM59L, CCDC88A, CZIB, TXNDC15, SLC1A3, RPL8, MAP2K4, BOLA3, ACSL1, HARS1, LYRM2, FOXK1, FRAS1, DENND3, CELF1, PACS1, TENT2, PREB, PSMB4, SH3TC1, RNF144B, RUSF1, DCUN1D3, SEC13, TTC39A, MYL12B, MYO10, PFN2, GNG11, SCIN, UQCR11, AP1M1, MED13L, DDX43, USF3, VARS1, FOXI2, MGST1, RABGEF1, SLC33A1, SENP2, PACSIN1, RIT1, MICAL2, RNF149, FKBP10, TIMP1, SLC2A5, ANKRD13C, LEMD3, NRCAM, APIP, HTR3A, SNIP1, BIRC2, DGLUCY, ALS2CL, ZHX2, DDHD1, HAVCR2, ATP6AP1, ATP6V1F, SLC38A12, PRND, UBXN11, ZBTB5, TMEM208, CD86, AQP11, PDCD1, SWI5, RBM15B, ALG13, OXSR1, YTHDF3, FAM241B, TGFA, HIP1R, PCDH1, SPRYD3, SIGLEC1, PDCD6, UNC5B, DOC2A, CD83, CATSPER1, PRXL2A, SLC25A35, RIF1, SSRP1, RTCA, EHMT2, JAZF1, DACH2, FCGBP, GPCPD1, R3HDM1, ECM1, S100B, SLA, PKP1, GGA2, SNRPC, HMOX2, ERCC2, C11orf24, GPS1, RNF114, NSMAF, PRR16, PRKCB, PANX2, CBR1, MICOS13, PDAP1, SLIRP, PDZD2, COQ4, BMPR2, TMED2, FIBP, GALNT12, HOOK3, TLCD5, CDC42EP3, VAV1, MOB1B, GRID1, MFAP3L, SECTM1, UBAP1, ASCC2, FMNL1, ADAMTS7, EEF2KMT, DAPK2, WFIKKN2, SELENOK, H3C10, CXCL2, GDI1, GNA12, SORBS2, EPHB3, ZBTB44, AKAP19, OARD1, NME2, CD1A, CARD11, NOD2, TUT4, PCGF1, LGALS3, RASA4, TOMM6, COX5A, ACTB, PUM1, WNT5B, SUSD3, TIMM8B, WBP1L, TNNI2, TAGLN2, RNF112, CYBB, TXNDC17, CDH8, KRTCAP2, NDST3, PENK, CNOT6L, POMGNT2, RABAC1, PVALB, DLG5, PPDPF, GSAP, AXIN1, NEDD8, ANO3, HBEGF, NAXE, OTUD7A, ATRNL1, PARP15, SRP14, ATP6V0D2, SLC22A4, GNA13, CHD5, SSR4, CCDC87, ENOPH1, BEND6, PKD1, TCF7L2, SMAD9, MRPL52, NDUFB3, NXN, SNF8, STAC, UFD1, EDF1, BCL2L11, EYA4, NAA10, TM2D2, JOSD2, TFEC, CLIP4, DIAPH1, BIRC3, EPX, SNX20, VSIG1, CD207, TOX2, IPMK, DEPDC7, CDH23, CFAP263, PFDN6, PCDHA10, TBCB, SIGLEC11, CD8B, TMEM101, PHLPP2, ALOX15B, YWHAB, LRRC15, IDO2, IGFL4, SNAPC2, ESM1, GPX8, PCDHGA2, ATOX1, RNF44, ZBTB10, EBI3, CDKN2A, THRAP3, GLI4, PLA2G4E, MRPS33, MADCAM1, NDUFA13, RELA, TTLL11, NUCB2, ANGPT4, C5AR2, HELZ, TAF10, NCEH1, DKK2, PSME2, SLC6A12, FABP5, ZBED3, MYO19, SLC27A4, OSBPL11, KBTBD8, PCTP, UQCRQ, NDUFB10, BAZ1A, P4HB, CASS4, AXL, SEC16A, EGR2, SOCS4, ACER3, DLGAP3, BSN, ZNF251, FGF9, COL8A2

Column: 13073_2025_1485_MOESM15_ESM.xlsx-Smoking_DEGs-ensembl
Genes (1009): CEACAM5, ICMT, REL, MICAL2, GALNT6, FKBP2, DDHD1, RER1, PLAG1, SH3BP4, NCEH1, FABP5, PCDHA10, S100B, CDC37, DOK2, ITGAL, FNDC3B, TMEM147, CD300A, CCNL1, RSU1, ZNF410, SLC25A35, SEC14L6, PIANP, ZNF251, BCR, RASAL1, RBM7, ILDR2, BEX5, SLC25A5, TRAPPC14, COX6B1, CHD5, BAZ2B, HSD17B10, PKHD1L1, NOXA1, AOAH, KLRC1, CRHR2, RABEPK, C7, OSBPL10, JAKMIP2, NDUFA6, PRXL2A, UNC5B, ATP5PD, SLC26A11, SLC60A1, SH3TC1, STC1, RCC2, RELT, H2BC9, DOC2A, NPTX2, FRAS1, PTPRO, PREB, CYTL1, KRTCAP2, COPS8, NDST3, SNAP47, TCHP, FOXK1, NAXE, PTPN1, PCDH17, ATP5MJ, OLFM2, ACER3, CD101, IL1A, EHMT2, SPPL2B, COL1A1, GNG11, SMPD1, DGLUCY, POLD4, BRAF, CAPNS1, ARHGEF28, STYXL2, PLAGL1, TUBG1, FKBP10, PVALB, CLEC10A, CORO2A, CADPS2, DUSP8, EML4, HOOK3, PARP15, RTF1, VARS1, DDX3X, MICOS13, AOC1, ZNF154, ATP5F1E, RHBG, RABGEF1, UQCRQ, AP1G1, THRAP3, BCS1L, QRICH1, SIGLEC1, SPTLC2, PCTP, NME1, RNF149, GRID1, CD52, RAPGEF4, PLEKHH2, FNDC4, PPP1R9A, OSCAR, YWHAB, RNF19A, BABAM1, GALNT12, SFMBT2, COPS6, CARD11, PDE3B, ZBED3, AXL, SLC5A7, POLN, ATP6V1E1, SCRN3, PNPLA3, GPR15, ADCYAP1R1, NAA20, YIF1B, IGSF21, MGAT3, SRC, HRAS, MTCH2, FRMPD4, CDH23, SLA, HTR3A, FGFR2, TMEM45B, GPRC5B, RNF144B, TGFA, PACSIN1, CD86, HTR2B, PAPOLA, PCDH9, ABCB8, EDC3, TECPR1, INTS5, PSMA2, CYP1A1, RHBDF2, CSTB, ALG3, PENK, ZBTB44, VWC2, HINT1, ECM1, NLRP3, C18orf32, PRKCB, ENOPH1, NDUFS6, DOCK3, ARHGEF10L, CD207, CD300LB, CFL1, LARP4, C5AR1, RMND5B, FGF9, DLG5, P3H4, GIPC1, PSMB4, POLR3K, BMP6, MRPL52, PIAS3, CCL22, DCP2, NOD2, SNRPD3, LRRC38, DLG2, TIMM13, BCL2A1, ERG, FAM133B, JAZF1, SWI5, PLA2G4E, TMEM101, BACH1, WFIKKN2, FIBP, OVOL1, ACP5, STOML1, CBX8, FNBP1, UPB1, LRRC15, MRPS23, MALT1, RNF122, SPATA33, ELOB, SUPV3L1, LPXN, CXCL2, SKP1, RBM47, CHPF, NXN, CUL4A, AP1M1, SUN1, CLIP4, RNF44, COQ4, ESYT2, COPS7A, DCTN1, HCLS1, NEDD8, CLEC5A, CCL24, PLPPR4, RAB11FIP1, LGALS9, SLC6A12, PUM2, NLGN4X, UNC13A, SCFD2, RHOH, PTPN6, WBP1L, HES2, POMGNT2, JMY, PHYHIPL, EYA3, FUCA2, GLOD4, KDM5B, LRRC66, PCDH1, EBNA1BP2, NFKB1, NDUFA13, ITGAX, CACNA1E, SEMA6B, ICAM5, PACS1, SLC45A1, ATP11B, TTC1, SCIMP, ATP6AP1, RBM15, CYP1B1, SPTAN1, COMMD3, MAST4, FAM177A1, PCYOX1L, SLC38A12, KALRN, YBX1, PPP6R3, DCSTAMP, ABI3, HM13, HARS1, SRD5A1, CHD6, MINK1, CD37, PRPS1, PCGF1, CD247, TNFSF9, CHMP2A, ELOVL2, RAN, PFN1, NEMP2, RUSF1, PSMC4, KLHL6, ARID5A, TIMM8B, MACC1, PRAF2, C11orf24, KATNB1, MSR1, CENPN, GPR55, P2RY10, TIMP1, R3HDM1, CEP41, COL27A1, PTPRG, TMCO1, FCN2, SEC61G, CNPY2, TMEM59L, RGS18, ITGA1, MATCAP2, GDI1, CNOT6L, ASL, CATSPER1, TM2D2, MBTD1, PSMC2, PRND, SLC2A5, MTSS1, RPUSD3, PNPLA8, HIP1R, PRRT3, TEC, FAT4, TET2, IPO13, CZIB, CCNT1, SOCS2, ARPC1A, TRPV2, UBXN11, MOCS2, ATG2B, RNASEK, SCEL, HAVCR2, SEMA5B, DPP6, EIF3K, SLC12A4, RAB9A, ZHX2, TCP11L2, KLLN, DNASE1L3, ASCC2, FCGBP, MVK, RABAC1, MORN4, TAF10, SLC49A3, GRAMD2A, TNFRSF1B, CAPN5, KLHL35, RNFT2, CCDC92, TOMM6, PHLPP2, PDCD1, ADCY2, RNF181, EVL, DRAP1, GON7, ADCY8, RNF112, SPOCD1, HCST, GPX8, CCR2, TBC1D15, ZNF559, PYCR2, ATOSB, GPAT3, NIF3L1, SEC13, ATP5MC1, WDR48, KRT79, KDM2B, PNPLA6, FRMD4A, XRN1, PPARG, AXIN1, FAM241B, ABCA8, COX7B, CYP27A1, CDH8, EDF1, SLC35F3, TCTA, SLC16A10, APPL2, RNF114, UVRAG, ZNF536, GAPDH, PDZD11, ITGB2, KCNH3, POP4, SAMSN1, SINHCAF, TXLNG, XPO4, TBC1D16, ENPP2, MRPL57, RBM15B, C19orf53, PSEN1, SIK2, MOB1B, RNF144A, PARVG, NDUFAF3, TMED9, ZNF777, PLCD4, SASH1, ZNF853, PPP1R7, RTEL1, CHD2, ABCB4, SLC22A4, DROSHA, MYOZ3, STAP1, BAZ1A, BCL2L14, PPIB, MICOS10, RWDD2B, GMEB2, NKX2-3, KLF8, USP5, WDFY2, CD300LF, SUSD3, TMED2, IL18, EYA4, MYO1A, RALGAPA1, HOXC4, C10orf90, CHST2, ANO3, SMIM29, AIFM2, SH3BGRL3, AQP5, ATP5MC3, MYEOV, ABHD18, EIF5A, PRKAG1, RIT1, EPX, PITPNB, CD163L1, TMEM38A, LTA4H, CLIC5, DMWD, RCOR1, FABP3, ATP5MK, PGM3, NCOA1, PPP5C, RPL8, PSME2, LEMD3, PSMA3, OSBPL11, TP53BP2, B4GALNT3, CFAP263, PSMD4, CRLF1, MS4A7, JARID2, ANO4, HTR7, TNFAIP2, CDKN1C, RC3H1, UFD1, ZBTB10, ZDBF2, NSMAF, SNX20, ZNF417, HTRA4, MRPL20, ARIH1, FSD1, MAN1B1, OST4, EPDR1, LYN, NUP98, BTK, PPM1D, TBCB, USP25, GFRA1, SLC25A11, FOXK2, CD1B, CYGB, RGS7, PANX2, HELZ, TBC1D12, ALDH3A1, PRKAR1B, MPZL3, SETD5, USF3, WARS2, H3C10, TMEM208, NDUFB9, EMID1, MYG1, PDCD6, RELA, SCIN, COX7A2, PKP1, GABRB2, TCF7L2, ITK, OXSR1, ESM1, EMC7, MYO19, FARSB, NAA10, SRP14, SECTM1, DLX4, TMPRSS9, PEX11B, MZT2B, TXNDC15, EBI3, ACTR1A, FAAP24, KMO, SMARCA1, EIF2AK3, TTC39A, FOXI2, DISP1, C6orf163, CD8A, MRPS33, SORBS2, DACH2, NR1H4, PPFIA3, PCID2, DIAPH1, MED13L, ADAMTS7, NDUFB10, COL11A1, AKAP19, DNASE2B, PUM1, JPT1, SIGMAR1, DCUN1D3, MEA1, GSAP, COX5A, QPCT, VEZF1, PHF13, ZNF780A, C1QL2, PCARE, ABCB1, GNGT2, SNIP1, STAC, MAP7D1, CSF1R, TTLL11, PSMC5, STK24, GLI4, DOCK2, COPE, SELENOK, TNXB, ITGAE, IL10RA, SIGLEC11, MKLN1, KDM5A, PCDHGA2, FRMD4B, BEND6, CDK2AP2, PPDPF, CBR1, NFKBID, NRCAM, SASH3, C19orf73, PLCB2, PP2D1, HPGDS, FCER1A, GPR160, RAP1GDS1, SYCP2, N4BP1, SLC14A1, ALG13, CHLSN, ZBTB5, DPH1, ZNF654, ARTN, VAV1, RASA4, AHRR, USP15, GBA1, UBXN7, RPS19BP1, IDO2, COMMD8, MAPKAPK2, KCNN4, CD8B, CCDC88A, IGFL4, NCKAP1L, ZNF529, RIF1, SMAD9, RBM45, DKK2, SRM, SSR4, C1orf162, SNTB1, NDUFB3, ZNF451, CA3, SLA2, TAGLN2, TOR1AIP2, MYL12B, KDM2A, TUBB1, SUSD6, IGF1R, C2orf81, GPRIN3, DEPDC7, AEBP2, EIF4EBP2, SEC16A, ITPRIP, C5AR2, MRPL51, NRG3, CD1C, SOCS4, CD46, ERICH2, ALS2CL, RGS12, ZNF486, HBP1, ZNF592, MARCHF8, CD1A, ATRNL1, CDH15, BTBD3, PRR16, CALCB, PEX14, RNF138, CDKN2A, CD63, ANKRD13C, RLF, EPHB3, GCNT1, NDRG4, IPMK, HASPIN, ATP10D, JOSD2, DIP2C, CELF1, TCEAL2, ENTPD7, HUWE1, DPM2, APIP, PTK6, TASL, TRPM3, YY1, ATP6V1F, RAB21, RPS6KB1, CD83, MAP2K4, LZTR1, SELPLG, UPP1, JAML, MYO5B, GINS3, TFEC, LOC102723996, ZCCHC12, FBXO34, G6PC3, SENP2, ATOX1, TMEM63A, SSX2IP, SMIM7, EGR2, FCN3, FAM107B, SNRPC, SEC61B, ATP6V0D2, SMARCC1, RPN2, OARD1, SLC27A6, POLR2K, SNAPC2, GPD1, FBP1, OPN4, MADCAM1, TENT2, PFN2, SF3B1, BIRC3, SDE2, LRP5, TXNDC17, TUT4, BIRC7, KIF5A, GNA12, P4HB, ZNF106, TMEM132C, MFAP3L, MKKS, SLC27A4, MRPS25, HBEGF, TLCD5, LYRM2, ELF1, YIF1A, TCN1, TREM2, POLR2G, GRIA3, MRPL17, DENND3, TMEM130, COCH, IFT70A, MCEMP1, KCND2, IST1, PSMA7, TAF1, NETO2, LPCAT2, SLITRK4, SERPINB9, CXCL9, GPS1, OLR1, DENND11, DAPK2, IFT46, CD151, CLEC4F, SSRP1, ALKAL2, CXCL1, CARD9, MSMB, PLVAP, GPSM3, ITGB5, RYBP, DAGLA, COL13A1, M1AP, BOLA3, MRTFA, LIN7B, TLK2, RTCA, PKD1, ZC3H12D, CETP, HMOX2, ZNF793, CSTF2, COX6A1, LGALS3, POP7, IFFO1, IRF5, DDO, NUDT18, PFDN6, COL23A1, MCTP1, MYOZ1, TMC8, CDC42EP3, OTUD7A, SPRYD3, MS4A4E, ZDHHC24, SLC1A3, ARHGAP30, FMNL1, ITCH, AQP11, GNA13, PFKFB3, HSD17B2, ACSL1, TFF2, SOAT1, MYO1G, CRTAM, LMBR1L, SLC25A19, GGA2, GDF10, NDUFA12, SCAMP3, YTHDF3, SEC11C, TMSB15A, BIRC2, F2RL2, LY6H, EPHX2, RPA4, TUSC3, KBTBD8, RSBN1, MGST1, ANKRD17, LRP2BP, PHLPP1, NHLRC1, POLR2L, CLEC4E, TMEM191C, PLA2G15, ZRANB1, LRRC2, ETF1, DAD1, CRAMP1, BHLHE41, CEP350, SLC10A6, SLC3A2, SPCS1, OSM, WNT5B, RASA2, COL8A2, TOX2, SLC33A1, DGKA, GXYLT1, ATG4A, SPNS1, FFAR4, INPP5F, LCP2, SPN, TXNL4A, CCDC87, EEF2KMT, SFMBT1, MYO10, VSIG1, PKD1L1, BCL2L11, SLITRK2, ADTRP, WAC, UQCR11, HPSE, ACTB, LRRC37A3, FBXO25, ORMDL2, CAD, LRRN3, ZNF394, FIG4, PDZD2, UBAP1, CYBB, ANGPT4, LGR5, DLGAP3, ALOX15B, LRRN2, MESP2, ERCC2, MMP1, FKBP15, KCNMB4, NME2, MBNL3, DDX43, TMEM52B, TTC39B, LZTFL1, PPP4R2, AP4B1, BMPR2, TRAM1L1, MSI1, TRPM4, MED15, ZNF544, LARP4B, PGAP1, MTIF3, ARAP2, CEACAM1, SLIRP, NUCB2, INF2, PDAP1, DPP3, CASS4, TM6SF1, GRIA1, GPCPD1, SNF8, CADM4, ATP6V0C, TNNI2, BSN, VDAC1, PIP4K2C
